Paper: PMC9276531
Source: Rummagene, which extracts columns of genes from supplementary tables. Genes are given as human symbols even where the study used another organism, and not in the table's order.

Column: 41556_2022_931_MOESM2_ESM.xlsx-Sheet_1-Supp_Table_1_DEGs_from_DESeq2_Wald_test_log2FoldChange_calculation_and_Benjamini_and_Hochberg_HB_p-value_adjustment_log2FC_threshold_0_5_padj_0_1; 41556_2022_931_MOESM2_ESM.xlsx-Sheet_1-Unnamed_7
Caption: genome-wide transcriptional profiling of healthy BM LT-HSCs (CD34+CD38−CD45RA−CD90+CD49f+) and short-term HSCs (ST-HSCs; CD34+CD38−CD45RA−CD90−CD49f−) (Fig. **1**)  Supplementary Table 1
Genes (1078): ABCA1, ABCA13, ABCA3, ABCA5, ABCB1, ABCC4, ABCC5, ABCG1, ABI3BP, ABLIM1, ABTB2, ACE, ACOT11, ACOX2, ACSM1, ACSM3, ACSS3, ACTN1, ACTR3C, ADAM28, ADAMTS1, ADAMTS14, ADCY4, ADCYAP1, ADGRG6, ADHFE1, AFDN, AGAP3, AHR, AIFM2, AIMP2, AKAP12, AKNA, AKTIP, ALCAM, ALDH1A1, ALDH4A1, ALDOC, ALOX15B, ALOX5AP, ALS2CL, AMHR2, AMY2B, ANGPT2, ANK3, ANKRD6, ANO9, ANOS1, ANXA2, ANXA3, ANXA5, AOAH, AP1G2, AP3M2, APBB1, APBB2, APOBEC3C, APOBR, APOL3, APOL4, APOL6, APP, AR, ARAP2, AREG, ARFGAP1, ARHGAP27, ARHGAP29, ARHGAP31, ARHGAP33, ARHGEF11, ARHGEF17, ARHGEF26, ARHGEF3, ARHGEF40, ARMC6, ARMCX2, ARMCX4, ARMH1, ARNT2, ARPIN, ARPP21, ARVCF, ASCL2, ASRGL1, ATAD3A, ATM, ATP5MJ, ATP6V0B, ATP8B2, AVP, B3GNT2, B3GNT9, B9D1, BACE2, BAIAP2, BANK1, BCL2, BCL6B, BEX5, BID, BIN1, BIRC3, BLNK, BMERB1, BMP2K, BMPR1B, BMPR2, BTN2A2, C19orf38, C1QBP, C1orf115, C3orf80, CACNA1F, CACNB2, CADPS2, CALN1, CALR, CAMK2D, CAPN2, CAPN7, CARD11, CARMIL1, CASP1, CASP3, CASP6, CAT, CATSPER2, CAVIN1, CAVIN2, CBX7, CCDC102B, CCDC112, CCDC146, CCDC149, CCDC175, CCDC184, CCDC28B, CCDC86, CCDC9B, CCN3, CCPG1, CCSER2, CD109, CD164, CD200, CD320, CD38, CD4, CD40, CD74, CD79A, CD83, CD84, CDC14B, CDC42BPB, CDCA7, CDCP1, CDH2, CDH7, CDIN1, CDK1, CDK15, CDK6, CDKL5, CEACAM1, CEACAM21, CEACAM4, CEBPA, CEBPD, CEBPE, CENPW, CEP112, CEP126, CEP15, CES4A, CFAP119, CFAP210, CFAP70, CFD, CFH, CFP, CHADL, CHD7, CHRM3, CHRNB1, CITED2, CLC, CLCN1, CLDN12, CLDN15, CLDN7, CLEC11A, CLEC12A, CLEC2D, CLEC3B, CLEC4G, CLEC9A, CLIC2, CLIP4, CLMB, CLOCK, CLU, CLUH, CMTM8, CNMD, CNN3, CNRIP1, CNTN1, COBLL1, COL5A1, COL6A1, COL6A2, COL9A3, COLGALT2, COMMD8, COPE, COPS9, COTL1, COX6B1, CPA3, CPED1, CPNE3, CPVL, CRACD, CRADD, CREBL2, CREM, CRHBP, CRIM1, CRPPA, CRYM, CSF1, CSF1R, CSF2RB, CSRP2, CST3, CST7, CSTA, CTNNBL1, CTSC, CTSF, CTSG, CXCL16, CXCL2, CYB561, CYBA, CYBRD1, CYP4F2, CYSLTR1, CYSTM1, CYTIP, CYYR1, DAD1, DBN1, DCSTAMP, DCTPP1, DCUN1D3, DENND10, DENND2D, DEPTOR, DGKG, DHRS11, DHRS12, DHRS9, DLG3, DMD, DMKN, DNAH10, DNAJB5, DNAJC6, DNAJC9, DNM3, DOC2A, DOCK1, DOCK10, DOCK3, DOCK6, DPCD, DPP3, DPYSL3, DRAM1, DRAP1, DRC11, DRC4, DSC2, DSG2, DST, DUS2, DUSP10, DUSP3, DYNC2H1, DYNLT3, DZIP1L, DZIP3, ECHDC2, EFCAB14, EFHD2, EFNB1, EFR3A, EGLN3, EHD2, EIF4EBP1, ELK3, ELN, EMCN, EML5, EML6, EMP2, ENO2, ENPP5, EPB41L3, EPHA1, EPHX1, EPHX2, EPOR, EPPK1, EPS15L1, EPX, EREG, ESAM, ESR1, ETNK2, EVA1C, EVC2, EVI2A, EVI2B, EZH1, FABP5, FAM107B, FAM117A, FAM133A, FAM171B, FAM174B, FAM221A, FAM241B, FAM3C, FAM47E, FARSA, FAXDC2, FBP1, FBXW9, FCER1A, FCMR, FGD4, FGD5, FKBP11, FKBP9, FLT1, FLT3, FNDC3B, FNIP2, FOLH1, FOSL2, FOXO1, FPGT-TNNI3K, FSD1, FUT6, FXYD6, FYB1, GABBR1, GADD45G, GADD45GIP1, GALNT6, GARNL3, GASK1B, GATA1, GATA2, GATA3, GBP4, GBP5, GGT7, GGTA1, GIMAP2, GIPC2, GLA, GLIPR1, GLUL, GMPR, GNAI1, GNB2, GNB5, GNG11, GNPDA1, GPAT3, GPC2, GPC5, GPI, GPR146, GPR174, GPRASP1, GPRASP2, GPRASP3, GPRC5C, GPRIN3, GPX7, GRAMD1C, GRK4, GRPEL1, GSAP, GSN, GSTA4, GSTM2, GSTM3, GSTO2, GSTZ1, GUCY1A1, GUSB, H2AC8, H2BC21, H4C8, HACD1, HAL, HAPLN3, HBD, HBQ1, HEMGN, HERC3, HES6, HEYL, HGF, HHAT, HIVEP3, HLA-DMA, HLA-DMB, HLA-DOA, HLA-DPA1, HLA-DRB1, HLA-E, HLCS, HLF, HLX, HMBS, HOMER2, HOMER3, HOOK1, HOPX, HOXA3, HOXA6, HOXB3, HPGD, HPGDS, HPSE, HS3ST3B1, HSD17B14, HSH2D, HSPB1, HYAL3, ICA1, IDS, IGFBP7, IGLL1, IL12RB2, IL13RA1, IL15, IL17RA, IL17RC, IL18BP, IL18R1, IL33R, IL4R, IL5RA, ILRUN, INO80C, INPP4B, INTU, IRAK2, ISOC2, ITGA2B, ITGA4, ITGA6, ITGAE, ITGB7, JAM2, JAM3, JAML, JARID2, JCAD, JCHAIN, JPH4, KBTBD11, KCNC4, KCND1, KCNK5, KCNK6, KCTD11, KHDRBS2, KIAA1958, KIF16B, KIF23, KL, KLF2, KLF5, KLHDC8B, KLHL13, KLHL3, KMT2B, KRT18, KRT8, LAG3, LAMA3, LAMTOR2, LAT2, LDHD, LDLRAD3, LDOC1, LEF1, LGALS1, LGALS12, LGR6, LILRB2, LILRB3, LIMCH1, LMNA, LMO4, LOXL1, LPAR5, LPIN1, LPP, LRBA, LRCH2, LRP1, LRP6, LRRC70, LRRC75A, LRRN1, LSR, LST1, LTBP1, LTBP4, LY6G5C, LY75, LYAR, LYPD5, LYST, MACC1, MACROH2A2, MAGI2, MALT1, MAML2, MANSC1, MAP3K1, MAP3K6, MAP3K7CL, MAP9, MAPRE3, MARCHF8, MARCKSL1, MARF1, MAST3, MATK, MBD3, MBOAT2, MCF2L, MCL1, MCOLN3, MCTP1, MECOM, MED13L, MEF2C, MEI4, MEIS1, MEX3B, MFAP2, MFSD2A, MFSD2B, MICAL2, MICU3, MINPP1, MIPEP, MIPOL1, MITF, MLEC, MLKL, MLLT11, MLLT3, MME, MMP2, MMP28, MMRN1, MORC4, MPDZ, MPO, MPP1, MPP2, MPP3, MPP7, MPPED2, MPST, MPZL2, MPZL3, MRC2, MRPL12, MRPL3, MRPL33, MRPL4, MRPL41, MRPL52, MRPS12, MRPS15, MRPS34, MSRB3, MT1X, MTERF1, MVP, MYCT1, MYDGF, MYEF2, MYO15A, MYO1C, MYO1D, MYO1E, MYO1F, MYO5C, MYORG, NAA38, NAA80, NAALAD2, NAV1, NBEAL1, NCALD, NCAPG, NCLN, NCOA4, NDRG1, NDRG2, NDUFAB1, NDUFB6, NDUFB9, NEGR1, NEK6, NFATC2, NFE2L1, NFIB, NFKB2, NHSL2, NIBAN1, NIBAN3, NICOL1, NKAIN2, NKG7, NKIRAS1, NLK, NLRP1, NLRP12, NLRP3, NME1, NMNAT3, NOD2, NOTCH4, NOXA1, NPM2, NPW, NR1H3, NR4A1, NR4A2, NRBP2, NSUN7, NT5DC2, NTRK1, NUDT14, NUDT17, NUSAP1, NYNRIN, OPN3, OPTN, OSBP2, OSTC, OTULINL, OXT, P2RX5, P2RY1, P4HB, PACC1, PAG1, PARD3, PARD3B, PATJ, PBX3, PCBP1, PCCB, PCDH12, PCDH17, PCNX2, PCTP, PDE1C, PDE4B, PDGFD, PDK4, PDLIM2, PDSS1, PDZD8, PEAR1, PER3, PERP, PGAP1, PGM5, PHACTR1, PHLDB1, PHLDB2, PHTF2, PIK3C2B, PIK3IP1, PIK3R6, PKIG, PLA2R1, PLAG1, PLAU, PLAUR, PLCB4, PLCL2, PLCXD2, PLD1, PLD2, PLD4, PLEK, PLEKHA6, PLEKHA8, PLEKHB1, PLIN2, PLK2, PLPP3, PLPPR2, PLS3, PLSCR4, PM20D1, PPFIBP2, PPIB, PPIF, PPM1F, PPM1L, PPM1M, PPP1R14A, PPP2R2B, PPT2, PRDM16, PRDX1, PREX2, PRG2, PRKAA1, PRKCD, PRKCH, PRKG2, PROM1, PROS1, PRR15, PRR33, PRSS2, PRSS23, PRSS57, PRUNE2, PSTPIP1, PSTPIP2, PTDSS1, PTGER4, PTGS2, PTH2R, PTK2, PTP4A3, PTPRC, PTPRF, PTPRM, PUS7, PVR, PXDC1, PXN, RAB11FIP5, RAB27B, RAB29, RAB32, RAB44, RAB7B, RABGAP1, RAG1, RAI14, RAPGEF2, RAPGEF3, RASAL2, RASGEF1B, RASGRP2, RASGRP3, RASSF2, RASSF6, RASSF8, RASSF9, RBFOX2, RBKS, RBM11, RBPMS, RECK, RFTN1, RGS11, RHBDD2, RHBDF1, RHEX, RHOC, RHOG, RHPN1, RIC3, RIN2, RNASE6, RNF125, RNF130, RNF150, RNF180, RNF24, ROBO3, ROBO4, RORA, RPL26L1, RRAS, RRAS2, RSPH4A, RTL5, RTL8B, RTN1, RUNDC3B, RUVBL1, S100A6, SACK1G, SAXO6, SBF2, SCAPER, SCARA3, SCD5, SCN1B, SCN9A, SDF2L1, SEC61B, SECTM1, SEL1L3, SELENOM, SELENOP, SELP, SEMA3C, SEMA4C, SERINC5, SERPINB9, SETBP1, SFXN3, SGCB, SGIP1, SH3BP4, SH3BP5, SH3TC1, SHE, SHF, SHISA2, SHMT2, SHROOM4, SHTN1, SIAH3, SIGLEC15, SIRPA, SKAP1, SLC12A6, SLC16A11, SLC16A2, SLC16A7, SLC16A9, SLC18B1, SLC22A17, SLC24A3, SLC25A20, SLC25A23, SLC25A27, SLC25A4, SLC27A2, SLC27A6, SLC2A1, SLC2A8, SLC35D1, SLC37A3, SLC38A5, SLC39A3, SLC40A1, SLC41A1, SLC45A3, SLC49A3, SLC5A5, SLC7A5, SLC8A3, SLC9A5, SLC9A9, SLIRP, SMAD3, SMARCD3, SMIM1, SMIM14, SMTN, SNAP25, SNED1, SNRK, SNRPA, SNRPB, SNX11, SNX21, SNX7, SOCS2, SOCS3, SORBS3, SORD, SOX4, SPAG1, SPAG17, SPATS2L, SPHK1, SPI1, SPIN3, SPINT1, SPNS2, SPON2, SPRED2, SPTBN2, SRGAP1, SRPRB, SRPX2, SSR2, ST3GAL4, ST3GAL5, STAB1, STAM, STAR, STARD13, STARD4, STARD9, STK17B, STOM, STOX2, STX3, STXBP1, STXBP5, STXBP6, STYK1, SUPT3H, SURF4, SVIL, SYNGR2, SYNJ2, SYT1, SYTL2, SYTL4, TAL1, TAMALIN, TANC1, TARBP2, TBC1D12, TBC1D8, TBCEL, TC2N, TCEAL2, TCF7L2, TCN2, TCP11L2, TENT5A, TERT, TESC, TEX2, TFEB, TFPI, TFR2, TFRC, TGFBR1, TGIF1, THRB, THY1, TIMM13, TIMM8B, TIMP2, TIMP3, TJP2, TJP3, TK2, TLCD5, TLE1, TLR3, TM2D3, TMCC2, TMEM126A, TMEM130, TMEM144, TMEM156, TMEM163, TMEM200A, TMEM217, TMEM25, TMEM258, TMEM273, TMEM38B, TMEM8B, TMEM92, TMIGD2, TMSB10, TNFAIP3, TNFRSF10C, TNFRSF10D, TNFRSF11A, TNFRSF19, TNFRSF1B, TNFSF12, TNFSF8, TNK1, TNS1, TNS3, TOB1, TOM1L1, TOMM40, TOP2A, TPBG, TPD52L1, TPM2, TRAF3IP2, TRH, TRIM11, TRIM22, TRIM3, TRIM46, TRIP10, TRPC1, TRPM2, TRPM4, TSC22D1, TSC22D3, TSEN54, TSPAN6, TSPAN7, TSPOAP1, TST, TTC12, TTC22, TTC27, TTC28, TTLL12, TUB, TUBA4A, TUBG2, TUSC3, TYROBP, UACA, UBE2C, UBR4, UBXN10, UCHL1, UFSP2, UGT3A2, USP53, UST, VAT1, VIM, VPREB1, VSIR, VWA2, VWA5A, VWCE, WDR17, WWTR1, XIRP2, XXYLT1, XYLT1, YIF1B, ZBED5, ZBTB16, ZC2HC1A, ZDBF2, ZEB1, ZEB2, ZFP36, ZNF165, ZNF280B, ZNF334, ZNF415, ZNF462, ZNF467, ZNF503, ZNF532, ZNF555, ZNF622, ZNF658
